Source: Rummagene, which extracts columns of genes from supplementary tables. Genes are given as human symbols even where the study used another organism, and not in the table's order.

Genes (14): MYO1G, VARS1, MIDEAS, F2RL3, AVPR1B, TMEM51, PDZD2, GPR15, GNG12, PRSS23, HTT, FGF23, AHRR, GFI1
Column: 1868-7083-6-4-S1.xlsx-Additional_data_file_1-Unnamed_3
Caption: Differential methylation in current smokers was identified in 29 individual CpG sites at **1**  Additional file 1A table listing summary and test statistics for all CpG sites associated with smoking in SABRE  Click here for file

Genes (9): GNG12, VARS1, TMEM51, MIDEAS, MYO1G, AHRR, PDZD2, GFI1, F2RL3
Column: 1868-7083-6-4.nxml--Gene_ID_or_region
Caption: test statistics for sentinel CpG sites stratified by ethnic group are shown in Table **3**  Sentinel CpG site summary and test statistics comparing never with current smokers, stratified by ethnicityCurrent smokersTMEM51GNG12GFI12q37.13p24.3AHRRPDZD26p21.33VARSMYO1GC14orf43F2RL3

Paper: PMC3915234
